Paper: PMC5351499
Source: Rummagene, which extracts columns of genes from supplementary tables. Genes are given as human symbols even where the study used another organism, and not in the table's order.

Column: fsoa-03-161-s5.xlsx-NetworkList-Supplemental_Table_2
Caption: Click here for additional data file
Genes (341): HSPA5, TFF1, KRT17, ELAVL1, NUDC, NENF, L2HGDH, ACOT1, HADHB, STX6, GALK1, FH, GAPDH, PRKDC, SLC16A1, PNKP, RPLP1, SENP1, CRNKL1, ATP5F1C, CPOX, ENO3, SMNDC1, PSMC6, ANXA7, PRDX5, ATAD3A, LRPPRC, PNPO, RBM28, ENO1, ITGB4, DBNL, KHSRP, PSMB3, RPA1, CCT7, SUMO2, TGM2, SMS, ANXA2, TCOF1, RAB27B, NDRG1, MAL2, GLUD1, ADK, NDUFA10, STMN1, SHMT2, KTN1, CNPY2, H3-3A, NOLC1, KRT7, UQCRH, METAP2, CCT6A, PSMD12, RPS21, DIABLO, ARF4, PHC2, LMNB1, ACTN1, GBE1, VDAC1, PLEC, SNRPB, CAPS, H4C1, H2AC21, PPFIBP1, LXN, KRT84, TARS1, NDUFS2, EIF4H, PCTP, VIM, ILF2, YES1, STAU1, PXN, GIPC1, ATP5PB, LONP1, MYL6, MTA2, GPD2, DPYSL2, GNS, FUT8, ANXA1, PPP2R5E, TPR, NUP160, GLS, CASP14, LAMB3, DDX5, TPM3, BANF1, KRT19, ERO1A, PSME3, TECR, AGR2, PRMT1, DDX18, ATP5MF, LRATD1, RNPEP, CCS, PPP2CB, DLD, LRRC59, SLC25A3, PGK2, EIF6, MYL12A, ST13, TUFM, ACAT2, SRSF6, PFDN4, CLTC, KRT8, KRT81, DCUN1D1, HADHA, XRN2, CALR, CKAP4, TTLL12, LETM1, MAT2A, ALYREF, GPI, RBM3, SSR3, GCN1, ATP5F1B, VBP1, HK2, SCFD1, ESYT1, HGH1, CLINT1, MYL9, REXO2, SRSF5, CPT1A, STT3A, PHGDH, IDH3A, PDXK, GSTM3, LGALS1, MDH2, H1-0, P4HA1, EEF1B2, CTNNB1, THRAP3, NUP133, PGAM1, TFB2M, TSLIG3B, ATP1A1, TACO1, LDHA, NDUFB5, LAMP1, GGCT, CAT, PDLIM5, EPS8L2, EIF5A, PRPF8, RPS3, CCT4, H2BC3, SDHA, MCM6, COX6B1, TAGLN2, SLC2A1, TUBB, ACADVL, TFRC, CCDC22, ERP29, PFN1, TOP2A, GADD45GIP1, PGD, FLNC, PNPT1, ACSL4, SSR1, TKT, MSN, NCEH1, ZYX, PDIA3, TXNDC17, SLC25A6, UQCRC2, NOP56, FKBP3, ARL6IP5, SLC25A1, HSPD1, VCL, CDA, DECR1, MMUT, UQCRC1, PFDN1, EEF2, SLC25A5, FLNA, TMA7, DNAJB11, ERP44, DHX15, DHX16, TPP1, PDLIM1, PLIN3, CCAR2, OAT, TRMT112, RPS27L, SLIRP, TRIP10, SSB, S100A16, RPS6KA1, CCT2, NACA, ANPEP, ARPC5, CRIP1, MYOF, RPL18, ANXA5, APEH, KRT15, YWHAZ, RPL36A, GOLPH3, HIGD1A, KRT85, LMNA, COG4, HMGB2, PKM, IMPDH2, ENO2, EPHX1, SPTAN1, RALY, TUBB3, RRBP1, HSP90B1, TXNDC5, UBQLN1, AHNAK, S100A11, OXSR1, UBA1, CAP1, MTDH, EIF4A1, PLS3, EPS8L1, IDH1, MIF, CTSD, MRPS14, PDCD6IP, KRT18, CD59, MANF, FECH, VTA1, SFN, NUCKS1, RPL10, NOL3, RBM25, CCT8, FLNB, COPG1, RBM17, S100A6, ALCAM, PPA1, TIMM44, CAV1, LRRFIP1, POLR2E, RPS29, S100A14, MCM5, SPTBN1, GMFB, SMARCA2, GBA1, SMC4, KRT4, STT3B, PPIF, TPT1, HYOU1, PGK1, PHB1, ACAT1, HNRNPK, UTP3, KHDRBS1, COTL1, NCBP1, TFAM, NDUFV2, PSMA2, NARS1, FABP5, ITGA3, PSMC4, ITGA6, SDHB, CTSB, HNRNPL, ITGB1, PPP2CA, RPL31, PRDX1, SMARCC1
